Paper: PMC10154691 (part 1 of 3)
Source: Rummagene, which extracts columns of genes from supplementary tables. Genes are given as human symbols even where the study used another organism, and not in the table's order.

Column: Table3.xlsx-A5SS_MATS_ReadsOnTargetAndJunct-GeneID
Caption: Click here for additional data file
Genes (1149): TLE5 DHX30 OSBPL1A TOP3A KRABD3 BANF1 KLHL28 PARP6 RFNG PIH1D1 RAB34 ADAM15 PDCD2 UBE2V1 OTULIN NUBP2 SGO1 PLOD3 DKC1 FASN BTAF1 RBM41 SRSF1 TRAPPC14 BCL11A PCNX4 DMPK AKAP8L C19orf81 SRCAP TVP23C-CDRT4 MUS81 TATDN1 PAN2 KRI1 PPP1R12A RBM5 SMG5 MTCH1 NPEPPS RNF157 TACC2 DAPK1 GALK2 BLOC1S2 UFC1 DROSHA ZXDC DSN1 DNHD1 EMD POP5 DLG5 ETF1 SNTA1 ATP13A1 RPL17-C18orf32 PRC1 GALT RPL17 USP1 CTNNA1 GMDS DLG1 SP3 ZNF76 SUN2 KIF23 PNPT1 CCDC102B ZGPAT VPS29 BCL9 SYVN1 COPA INTS14 STK16 CD40 MEN1 ITGB1BP1 STXBP2 DHX40 FUZ CMTR1 DCUN1D4 ATXN2L SRSF7 CLK3 TMEM267 WRAP53 HAUS4 MDC1 SAT2 ANGEL2 PTPN13 COQ8A ZNF598 PSMD3 DNAH14 RAD52 CEBPZ CERS2 TNFRSF25 WHRN ZC3H18 TRMT1 TRAF4 ZNF33A GAA POLDIP2 ZNF511 SMC2 ELAC2 WDR59 OS9 DDX51 FKBP1B ZHX1-C8orf76 ALDOA CLK4 SEC14L1 ZNF711 POLE3 PLK4 RRP12 CTBP1 RSRC1 KRTCAP2 PSPH PVR ATP6AP1 GRK6 BCAT2 RSBN1 DYNC2I2 AGK ZMYM2 THRB BEX3 CENPK NAP1L1 CCDC191 ZNF649 LETM2 RPS8 RPS25 ATF7 PCGF2 SAXO4 SRPK1 USP9X BICD1 MIGA2 AGAP3 CCDC66 HNRNPM CBY1 ACTR6 ANKRD13B KLHL36 CFLAR TNNT1 BIVM-ERCC5 ZDHHC6 ATG16L1 UPF1 TTLL4 EPB41L2 FAM76B NCOR2 FAM149B1 KBTBD2 TAF6 FRMD5 KMT2A CCDC88B DDR2 WDR83 RPP30 LCLAT1 HES1 TTC32 AIRIM TESK1 MCM6 TTLL3 SNF8 ZSCAN25 CDS2 ZNF839 TAF12 USP15 PHYH USB1 NDST2 CALCB SMIM29 POMT1 SPAG5 CEP131 TTC31 KIF7 PHPT1 NCBP3 NLGN1 CELSR2 ZNHIT1 GDAP2 AP2B1 CLDN15 STK36 RINT1 RPL6 TONSL DDB2 BZW1 PSMA7 DVL1 NOSIP COMMD8 MRPS2 DGCR8 GGA1 PARP3 CFAP410 ARPC4-TTLL3 TSN TRIM7 UBXN4 RAB15 ECI2 ALDH18A1 KTN1 ZCWPW1 ULK3 EP400 PHF14 WARS2 BRD7 TIA1 GBF1 NEK4 XKR6 PCMT1 TARBP1 FBL PAXX SLC25A1 CPT1B HACL1 RAP1B NAA40 ARHGAP11A KLHDC4 SYT14 GABARAP OGFOD3 DSP RPL31 HAUS1 CYREN RNF123 YPEL5 FAM114A2 CHRD AP2A1 ADGRB1 SPAG8 UBA1 MAPK3 XBP1 DHX57 ST6GALNAC6 IRF3 LETMD1 POLQ SDHA NAA35 MZF1 EPS15 AP5M1 ZNF653 FHIP2B ATP6V0A1 PSMC3IP KAT6B PHKG2 GUK1 IDH3B INPPL1 KANSL2 MRPL38 MMS22L SYTL2 DALRD3 IFI27L1 SELENOO JAG2 RNF31 FBXL19 SMPD4 NELFCD AP1G2 SHMT2 ANAPC11 ROBO3 SENP6 CAPN2 EIF3F PUS7L TMEM18 SLC22A5 CDK18 CCDC57 UBE2T DLX6 PCNA BCAR1 PAX6 NCBP1 AP4B1 NDUFV1 CFAP119 DUS4L ALMS1 ZC3HAV1 MECR PARD3 APBA2 RMND1 CPSF6 PGAP2 STMN1 NDUFS8 NBPF3 ZNF664 ATRX ZMYM1 RPS28 DENND4B GAPVD1 RAP1GAP RPL3 PUSL1 TRIO TMEM165 LARS1 SLC25A37 DAZAP1 HUWE1 CHID1 FBXO9 TMEM175 NBPF9 PDE9A CUL7 RETSAT TTC23 GOSR1 ISY1 NT5C MRM2 MCM3 TBX3 UMPS PRKD3 PPFIA1 PCBP4 NME2 HNRNPH3 ACTR3B USP8 TRIM45 TADA2A SPEG LLGL1 PPIA ACO2 UBR3 DENND5B YY1AP1 SARAF AFDN DPH7 MYO6 GPN3 PUM2 BTN2A2 HAUS5 CCDC14 GPAT4 WRNIP1 IQGAP3 METTL4 SLU7 RBBP8 SLC18B1 NUCB1 STOML2 CDK5RAP2 MIB2 OCIAD1 MRPL52 BDH2 CASP8 NSMAF CTSA RPLP1 PSTK FAHD2A SEC31B POGLUT1 RNF19A FIGNL1 BCL2L2-PABPN1 ELMOD3 FPGS CENPT MRPL55 LCORL BOD1L1 EME1 FANCI ASIC1 MTRF1L MPV17 UQCRC1 TTC17 WNK1 PDPN SURF1 EIF2B5 CAND1 DPH2 MPP3 CIZ1 NFS1 YTHDF1 RPS6 DZIP1 RWDD3 NUP133 FAM219A DCXR RAD9A NDUFB6 ORMDL1 NELFA DYNC2I1 PRPF8 PKN1 GLB1L2 CTBS CRELD1 CEP170 NCAPH2 COMMD4 CFL2 CLSTN1 PDZD4 MYO19 PPAN-P2RY11 NCOA4 GTF3C2 RPL7L1 MRPL9 MYL6B KAT6A SSBP1 KRABD4 COPS7A TRAK1 SPATA20 MBD4 CCDC93 RAN ADAMTS13 KXD1 ALG3 ZNF606 TRMT2B CHMP1A CEP290 CARD8 ST3GAL3 MAPRE3 FZR1 PDLIM5 MAD1L1 ZNF37A SNX14 NF2 CPLANE1 TSPYL2 ZNF274 MST1 TXNRD1 ST7L ETFDH RHOT2 ZNF34 OSGEP TRMT2A R3HCC1 LTBP3 ACOT9 STAT3 MAP4K4 PTPN11 COQ4 BUD23 LTBP4 NPRL2 MTMR2 HSPA5 BCL3 GRIK5 PRPF39 TFG ITSN2 TASOR BDP1 ROGDI PIBF1 PRRC2C THOC2 MRPL20 BABAM1 B4GALNT4 OGDHL SREBF1 TMEM126A RFX5 CDHR3 ADPRM NLN STRADA PHC2 ODAD3 CLN3 ZC3H11A RNF8 GMFB GRHPR EXTL3 MTCP1 TRAPPC4 ENO3 RPL10A AGBL5 CHPT1 HSF2BP KDM1A IPO9 PFKM UBQLN1 MRPS7 FCF1 HIPK1 PON2 NCAPH GMNN TARBP2 JMJD8 NAA60 TRA2A TMEM150A SFSWAP HM13 USP4 PEX10 DNMT1 EHMT1 CYP4V2 UCHL5 MAU2 MTARC2 CEP164 PPWD1 DDX46 ZBTB35 ODR4 MID1 LARP1 MRE11 SRRM5 ANAPC5 WDR45 ALDH16A1 PRKX MAPK12 PPFIBP1 STK11IP SETD5 KLF7 INO80E HEXD PDCD6IP P2RX4 AKR1A1 DPH1 PLCG1 CCDC174 PLD3 ILF2 MTERF4 INTS1 ZNF207 OSTF1 PHYKPL GNL2 FKBP5 RNF214 CENPH ZNF101 UNC45A NDUFB2 MRPL24 SMARCD2 FADS3 PPP1R11 TAFAZZIN BTN2A1 CHCHD6 ZNF692 SMC4 EMC1 CTIF SLC35B3 ANKH NOP53 NOP14 RPS3 GRIP2 WWC1 TSLIG3C GBA2 CEP170B SLC44A5 EZH2 TTC14 SECISBP2 HMBS CBARP ZDHHC4 STRIP2 ST3GAL4 CLMN NDRG2 NADK STUB1 SCMH1 SELENOW BSCL2 MCM8 RNF126 TSR2 RPUSD3 DMAC2L BCAS3 HK2 MLXIPL ELP5 PSAP GSTM2 SLC25A14 EIF3D PLPP5 RPF1 GMEB1 LIN54 TARS1 ATAD5 FBXW5 NRDC WHAMM RPL29 SETD2 RBM39 NFE2L1 LARP7 PAXBP1 FKBP10 MYL5 ABHD11 HBS1L C14orf93 ITIH4 TIMCC HDLBP SIPA1 ABCB8 POR CHD4 UPP1 ARL6IP4 ZRSR2 RPL41 ACTR1B NEDD1 ADARB1 RAC3 RPL13A THOC5 TTC21A CASC3 NME3 PSMC3 VPS16 PTPN18 LUC7L3 FGD1 N4BP2L2 ADISSP KIAA0319L CDK9 GSTZ1 ZC3H14 RBBP5 SLC25A45 GUSB NELFB INSIG2 PIGC TBC1D1 UBA5 CDC123 ZNF613 NAT9 DMKN RPL23 RPUSD4 AMDHD2 DBF4B IDH3G SLC52A2 ZNF410 ZNF211 CCDC138 GEMIN8 PIDD1 ARHGEF10 EIF2D SLC12A4 KLK2 CSE1L MAP3K3 PEX16 NDUFA13 FBXO38 ZNF32 TMEM177 BRCA1 CD151 IL17RC PRDM4 USP32 PTGES3 RIC8A HPS4 ENTR1 NIT1 IVD NDRG1 CALR GLOD4 FNBP4 RER1 L3MBTL2 PPM1B FDPS TUBGCP6 STAT5B ARL16 SLC22A17 REX1BD GOT2 NOLC1 DMAP1 HLA-A LRPPRC RNF220 FANCA GINS4 ZNF530 PACRGL MID2 DNAJC11 POLR1C MMS19 NARF SNRNP25 CLN6 TOX4 MARF1 EMP3 GMPR2 PRPSAP1 ZNF276 CRAT DGKH ITPR3 ZER1 UPF2 RPS16 FANCE RPL7A CEP152 SPAG9 CWF19L1 NSUN4 CCNQ USP31 GART XPO7 ZNF384 PMPCA PGM2 ABCD4 TFDP1 EHMT2 NUP85 ACAP3 EXOC6 WASF1 NPM3 CCNDBP1 RABL2A NEDD8-MDP1 TGDS PABPC4 NCKAP5L KATNB1 TOP3B DIP2A PLEKHH3 EIF4G1 CENPX METTL26 CTDNEP1 MRRF PFDN5 MYNN SPCS1 QSOX2 VPS28 CNTROB TENT2 RACK1 HMGN2 PHKA2 IFTAP SCRIB RSAD1 TMEM218 SUMO3 ACTG1 QARS1 UBAP2L ITFG2 EIF3G NMD3 TRIM13 FASTK SNRNP200 UBR1 ZFYVE19 PRPF3 RABEP2 MAPKAPK2 MRPL21 PSMA4 MORF4L2 SAAL1 NEK9 TROAP CUL4B CEP15 CAMKK1 DPM2 PRKRIP1 SLC35E2B SHKBP1 SCARB2 CEP95 PUS3 TSPAN4 RWDD2B ZWINT AZIN1 ATP6V1E2 PCID2 GALE BAIAP2L1 ENSA NUP107 MTF2 AP1G1 MDK G6PD DDX11 CCNT2 SSR4 IFT140 HPS1 CARS1 PTGES2 RAD21 BRPF1 UBAC1 IGHMBP2 PTPRU CPNE1 PIP5K1C PRPF40A ELP1 VRK3 RPS6KB2 RPS27L RPS11 SF3B2 CCDC91 SLC50A1 POLL SPSB3 RNPEP RDH13 APEX1 ZNF532 PYCR1 KCTD13 SCLT1 RPL36A ZFP62 TIMM50 UHRF2 PDCD6 SMARCC2 HSD17B7 RCOR3 DSCC1 ZFPL1 CBX1 SIN3B SNRPD3 TRRAP AP2M1 COPS4 UBE2D3 LZTR1 PITPNA NDUFA10 OSBPL5 THOC1 GNL3 MRAS STRIP1 QRICH1 CUTC MBD3 MLF2 RECQL4 BRD8 FAM219B SH3YL1 ADAMTS10 IFT81 XPO1 RPL22 SLC3A2 HSF1 UBXN2A NAA16 CS USF1 AK6 SNRK GOLIM4 ILKAP CHD3 HES6 ALKBH6 ZNF449 ISG20L2 YIF1A SDR39U1 OSBPL9 GRK2 TCTN1 DBF4 EIF4G3 PML USP38 GCN1 ERMARD SRRD RBM3 PAXIP1 TEAD2 INSIG1 SAE1 TMEM134 MPHOSPH8 MATCAP1 KIF22 EXOSC2 DNM2 MYH10 COLGALT2 ZNF268 PNISR AKR1B1 IARS1 TRMT10B ABHD3 KLK3 ACLY SCPEP1 ASNS TRAPPC6B KPNA6 GULP1 NOP56 RPL7 DHX38 CLCN5 BACC1 SUCLG1 UBR5 PASK ZNF266 DDRGK1 MCM7 ARHGEF4 FGFR1 HNRNPH1 MOV10 EDC4 EIF3B STOX1 SAP30BP TMUB2 GTPBP6 TMEM9 TBX1 ARIH2 RPL12 ATP5MF-PTCD1 CHRNA5 PCNT GOLGA4 RPS5 B4GALT2 TAF15 SLC19A1 PUM1 NETO2 SETDB1 FOXP2 NECAB2 NDUFS2 ZMYND8 SLC35B1 USP48 DDX56 MAP3K21 SCAPER SCAF1 CDC7 MRPL51 AUP1 RAD51AP1 USP16 RPS2 BCS1L ADD1 MGME1 NMT2 DYNC2H1 ZMYM3 NEURL4 SMARCD3 FLOT1 ATG13 PCCB TANGO2 CREB3L4 SLC37A4 KLC3 HDHD2 MCMBP MARS1 BACE2 ADRM1 CTDSPL2 KDM2B NUDT12 PSME3IP1 IARS2 SUV39H2 BZW2 TMEM94 MTERF1 ZNF561 NRGN EXOSC10 ATP5PF MRPS11 GOLGA3 THOC6 HEY1 SAR1A ZNF226 ANXA11 RPL35 LSS ANKZF1 ZNF761 BCL2L1 GET1 APOM KAT2A HOOK2 TLE3 TRO AMPH PSMD4 EOLA1 MAST2 CWC25 EIF3K NUP93 STX5 FXR2 ZSCAN26 CEP295 CDK16 MADD CC2D1A WDR73 XPO6 PEX1 TSPAN17 EXOC3 DBNDD2 ZC3H7A ASTN2 PHF23 RALGDS

Column: Table3.xlsx-A5SS_MATS_ReadsOnTargetAndJunct-geneSymbol
Caption: Click here for additional data file
Genes (1150): UBE2V1 TARS1 THOC2 UBAC1 STRIP2 NCBP1 TARBP2 DDRGK1 DDB2 ODAD3 JAG2 LRPPRC ZNF561 ZNF274 UNC45A IGHMBP2 ANKZF1 PIH1D1 CHID1 PSMC3IP TSPAN17 CUTC AIRIM DYNC2H1 SIN3B BACC1 RPL35 BCAT2 NDUFS8 CEP170 CCNQ GPAT4 CC2D1A WRNIP1 ZMYM2 AFDN MPV17 CPT1B KAT2A SLC12A4 MRPS11 RNF214 GULP1 RPL7 AGAP3 ITIH4 UBR1 USP31 ZXDC ARL6IP4 PUM2 CPNE1 SRCAP FAM219B NETO2 SRSF7 PHF23 EMD RPS27L AGK RAD21 UMPS GART SP3 TANGO2 WHAMM SCARB2 DDX51 ZNF211 TRMT2B AMPH PEX10 NFS1 SLC37A4 DSN1 AP2B1 ZC3HAV1 TIMM10B SMARCD3 ITGB1BP1 SECISBP2 MBD4 ENTR1 NELFB SETD5 EPS15 SAXO4 RPUSD4 RSBN1 HPS4 NAA35 PSMA7 TADA2A GRIK5 RCOR3 LUC7L3 DDX11 OSGEP SRRD ADAM15 HIPK1 ZNF410 CDK18 ZWINT MIGA2 NECAB2 HNRNPH3 RBM39 TIMM50 STAT3 USP9X RFX5 CCDC91 MCM8 ZNF268 PLCG1 TMEM94 PPWD1 GMPR2 BZW1 UQCRC1 TRAPPC14 GAPVD1 RAD52 CREB3L4 MYNN CSE1L PKN1 UBR3 KBTBD2 IDH3B AKR1B1 COMMD4 HAUS4 TRMT1 APOM RNPEP POP5 EPB41L2 CALCB C14orf93 FBL XPO7 MTERF4 TBX1 GMFB RPL7A NOP14 BRCA1 RFNG TARBP1 PSME3IP1 FADS3 HES1 TOX4 ATXN2L DZIP1 RINT1 SAAL1 IRF3 SPAG5 SDR39U1 XPO6 PACRGL PDZD4 RPS2 ATP5PF NOSIP LIN54 MPHOSPH8 MATR3 ALKBH6 NUCB1 SNX14 RNF123 RACK1 CASP8 HSD17B7 AP4B1 RHOT2 DLG1 SCAF1 ASNS USP15 RPL31 KANSL2 TAF12 TMEM218 BOD1L1 DNHD1 ALDH18A1 TOP3A DGCR8 MAPRE3 OSBPL9 FANCA ELP1 TMEM134 MRPL51 BZW2 ZNF530 MIB2 LARP1 DBF4 HMBS PDE9A PRPF39 AP1G1 TMEM18 CPSF6 INSIG1 FAM219A ZNF532 RIC8A LZTR1 ROBO3 LCORL R3HCC1 HAUS5 MAU2 SLC22A5 CLK4 ANKH GUSB RBM3 STK11IP BCAR1 RPL17 ZNHIT1 IVD BICD1 HUWE1 SELENOW CRAT GOLIM4 ZNF384 ZNF761 TRIM7 CASC3 ATP13A1 INTS1 FBXW5 C19orf81 HEXD ELMOD3 RWDD3 RAD51AP1 CEP95 ZC3H18 GNL3 ZMYND8 USP16 HSF2BP IL17RC DUS4L TMEM177 FDPS CTSA TAF6 ZNF598 PCNT KRABD3 TRA2A SOD2 TTC32 GNL2 PPP1R11 WRAP53 CLK3 GUK1 ULK3 PSMD3 FANCE ST3GAL4 WARS2 RRP12 DPH2 CBX1 YIF1A CCDC14 MTERF1 EIF4G1 CDK16 ZNF76 NELFA ZFPL1 DDX46 EP400 PPFIBP1 PIDD1 NEDD8-MDP1 PRC1 KAT6B ATRX CAND1 GRK2 DVL1 ST7L PAN2 RAB34 SEC14L1 PLPP5 AUP1 ZSCAN25 IARS2 NBPF3 YPEL5 EDC4 NOP53 CFAP119 PUS7L TTC17 BCL2L2-PABPN1 RSRC1 SCLT1 GGA1 KLHL36 PSMA4 ATP6V0A1 PML DCXR RBM41 SAR1A USP48 CEP131 USF1 CDS2 RPL17-C18orf32 RNF157 CALR CAPN2 PHPT1 NPM3 BDH2 TMEM165 MYL5 PITPNA TATDN1 PLOD3 MST1 TRAPPC4 NFE2L1 CERS2 SREBF1 AP2A1 PDPN PIP5K1C RPL10A DYNC2I1 ZNF606 RPS11 BTN2A1 PIGC CDK5RAP2 ZFYVE19 TSPAN4 TENT2 MRPL55 ATP6AP1 TLE5 POLE3 GDAP2 INSIG2 FUZ ZNF692 CDC123 NAT9 AP5M1 GMNN IFI27L1 GTPBP6 NDRG2 SCO2 TMEM267 COPS4 DNAH14 EZH2 USP1 BCS1L SLC25A45 CCNT2 PCCB PPAN-P2RY11 RPF1 RNF126 MAD1L1 FNBP4 TRO ZNF32 NADK RNF31 PDCD2 GMDS GCN1 SHMT2 PPP1R12A MBD3 PTPN13 TOP3B PIBF1 SMIM29 SHKBP1 CFAP410 PTGES2 ABCB8 RPL6 ADAMTS10 BCAS3 PEX16 POLDIP2 NARF HAUS1 RMND1 ST6GALNAC6 ZNF276 KDM2B CCDC102B ATG13 BDP1 RPL36A ATP5MF-PTCD1 NCAPH2 PARP3 CNTROB GAA SCMH1 GBA2 NAA40 SMARCC2 HEY1 GABARAP XKR6 BTN2A2 WDR59 NDUFV1 TONSL TTLL3 MRPS7 SPAG8 KPNA6 RAP1GAP UBE2T UFC1 CCDC66 PCID2 NF2 NEK4 SMC4 DLG5 SLC35B1 G6PD ASIC1 KRABD4 CYREN BANF1 TRRAP PTPRU MECR PDCD6 ECI2 STOML2 BEX3 ACTR6 CEP170B SAE1 CPLANE1 ACLY NELFCD VRK3 CHRD TASOR MID2 ZNF511 LTBP4 KAT6A KXD1 IQCJ-SCHIP1 RBBP8 NLGN1 TRIO PNISR MOV10 PFKM POR NBPF9 USB1 RPL7L1 SH3YL1 SPSB3 TRAPPC6B PHYKPL ZGPAT SETDB1 DBF4B MRPL52 NUDT12 GALE STAT5B NEK9 PHF14 KCTD13 MRPL24 ZNF839 SLC44A5 ZNF33A USP38 DENND5B CCDC138 FAM114A2 SENP6 SELENOO PTGES3 CHD4 PLEKHH3 EXTL3 UHRF2 EIF3K MLXIPL FAM149B1 UBA1 BACE2 RAP1B THRB RABL2A NRDC CS ILF2 NAA16 FASN NOLC1 CDC7 PRPF8 DBNDD2 SLC3A2 ABHD3 ZNF711 CLSTN1 RNF8 HK2 CMTR1 PPM1B SNRNP25 MAP4K4 BRD7 NPEPPS PLD3 ELAC2 DMPK OGFOD3 ZNF34 AK6 NDRG1 KIF7 FBXL19 ADARB1 RPS28 SLC19A1 CYP4V2 GOLGA4 SNRPD3 IFT81 NUBP2 BCL9 BIVM-ERCC5 CLDN15 TROAP FKBP10 QSOX2 GLOD4 WASF1 EHMT2 KLF7 RPL12 GRIP2 TXNRD1 PTPN11 NCOA4 MTCP1 CUL4B GOLGA3 KRI1 GINS4 MYO6 RPS16 SRSF1 ARHGEF10 CTBP1 MLF2 STK16 TUBGCP6 PAXIP1 NEURL4 EHMT1 HDLBP HDHD2 GRHPR NOP56 EMP3 ENO3 FAHD2A EMC1 PCGF2 NAA60 EXOSC2 HACL1 MYL6B ATG16L1 NDST2 PSPH BSCL2 CTDSPL2 SCRIB RPL22 FGFR1 CCDC88B PRDM4 PRPF3 UBXN2A MORF4L2 NDUFA10 RPLP1 TRAF4 ZER1 NDUFS2 STK36 ADGRB1 BCL3 MMS22L VPS29 RER1 MAP3K3 HM13 FPGS KIF22 CUL7 PHKG2 DENND4B SLC25A14 HOOK2 ALMS1 CIZ1 NDUFA13 DPM2 INO80E ZNF653 TRMT2A FAM76B SLC22A17 NCKAP5L THOC5 MMS19 DCUN1D4 METTL4 DDX56 SFSWAP TIA1 HPS1 PRKX CHMP1A MAPK12 COQ8A B4GALNT4 ZNF207 IPO9 ACTR3B NIT1 TTC31 AZIN1 MADD LCLAT1 EIF3F KATNB1 ZNF226 PYCR1 PAXX JMJD8 ANGEL2 HLA-A PGAP2 PHKA2 SURF1 CFL2 ZSCAN26 TSN PUSL1 TMEM150A CBARP RBBP5 EIF4G3 ITSN2 PHYH TMUB2 SMPD4 BUD23 LETMD1 RALGDS CLN3 APEX1 TMEM126A RABEP2 RAN PSMC3 DMAP1 EXOC6 HNRNPH1 ZHX1-C8orf76 NMD3 GOSR1 OCIAD1 QRICH1 NUP85 CEP164 FGD1 ZCWPW1 SCPEP1 PMPCA GOT2 PCBP4 FANCI ASB3 MTCH1 SLC52A2 UBR5 ALDH16A1 ADRM1 POLR1C STRIP1 ZNF101 CWC25 DLX6 DNM2 SEC31B ZDHHC4 GLB1L2 NUP133 IFTAP PON2 SLC25A37 TSR2 ORMDL1 PCMT1 ELP5 TRIM45 CHPT1 MYH10 MATCAP1 CLMN STX5 OS9 WWC1 SUV39H2 SCAPER SPEG LETM2 ZMYM1 CEBPZ RPL29 PRKRIP1 GALT NDUFB6 FKBP1B BRPF1 NME3 REX1BD TLE3 DPH1 SNRK ZNF266 PUM1 SUN2 RPS3 PRRC2C MAPKAPK2 PFDN5 PEX1 DAPK1 VPS28 KLC3 ZRSR2 RPUSD3 CLN6 CLCN5 CWF19L1 ALG3 KRTCAP2 SAP30BP ACAP3 WDR45 SLC35B3 SARAF NT5C MRPS2 UBXN4 NCAPH ACOT9 USP4 UPP1 KMT2A TMEM175 SLU7 B4GALT2 PAXBP1 HSPA5 MCMBP COLGALT2 PPFIA1 INTS14 GEMIN8 EIF3D TSLIG3C CFLAR SUMO3 TACC2 CHCHD6 VPS16 CEP290 ZNF649 EXOC3 SDHA ISY1 PSAP EIF3G MCM7 YTHDF1 COPA SSR4 ILKAP RPS5 MEN1 UCHL5 ATAD5 GBF1 FBXO38 RSAD1 CTBS MRRF POLL RPL13A AP2M1 BLOC1S2 CTDNEP1 DHX40 DNAJC11 IDH3G PRPF40A BABAM1 CCDC57 UBQLN1 FCF1 NPRL2 CHD3 DMAC2L TNFRSF25 MARF1 SMG5 KTN1 GMEB1 CTIF MDC1 TTC21A NUP107 NRGN POLQ PAX6 MYO19 P2RX4 NLN PARP6 POGLUT1 HES6 BTAF1 SPCS1 ZFP62 DSCC1 CRELD1 ZC3H14 MRM2 PASK CBY1 YY1AP1 IFT140 GPN3 L3MBTL2 ODR4 RPL3 SLC50A1 EXOSC10 CENPK MDK ROGDI UPF1 PSMD4 RPS6 ZBTB35 ZC3H7A SLC35E2B CCDC174 ALDOA ATP6V1E2 ACTG1 DHX57 TFG DNMT1 ST3GAL3 CDK9 CELSR2 TFDP1 ANAPC5 ITPR3 ARL16 ITFG2 RWDD2B CEP295 HBS1L BCL2L1 HNRNPM ATF7 NME2 TVP23C-CDRT4 ACTR1B PRKD3 FASTK KDM1A ADAMTS13 FKBP5 CENPT AP1G2 WHRN DHX38 TEAD2 PGM2 LTBP3 TTLL4 NSMAF SPATA20 OGDHL APBA2 TNNT1 ZNF37A BCL11A KLHL28 MUS81 RAB15 MTF2 RPP30 NCOR2 DYNC2I2 RNF19A PVR PCNA RPL23 TMEM9 NCBP3 FHIP2B SLC25A1 MCM3 GRK6 CDHR3 SLC18B1 RDH13 TCTN1 THOC1 CD151 ZNF449 CARS1 LARS1 SNTA1 WDR73 STXBP2 DSP ZNF613 NMT2 PABPC4 FRMD5 RBM5 KLK3 RNF220 GSTM2 INPPL1 SIPA1 GET1 BAIAP2L1 SSBP1 DROSHA DHX30 LSS AGBL5 TBC1D1 ARHGAP11A NUP93 UBE2D3 ANKRD13B CARD8 SUCLG1 DPH7 PNPT1 ZC3H11A PCNX4 FIGNL1 SYT14 POMT1 HSF1 PRPSAP1 LLGL1 STOX1 OSBPL5 PSTK SPAG9 ETFDH SYVN1 MRPL9 ADISSP NDUFB2 ARIH2 ETF1 BRD8 ZMYM3 EIF2B5 ARHGEF4 CCNDBP1 FOXP2 DALRD3 TBX3 MRPL21 EIF2D PUS3 PLK4 RAC3 ACO2 SGO1 ADPRM NAP1L1 ENSA TRAK1 ABHD11 MRPL38 COQ4 XBP1 SNRNP200 PDCD6IP COPS7A GSTZ1 SNF8 MID1 ARPC4-TTLL3 RPS8 DKC1 UPF2 PARD3 MRPL20 MTRF1L OSTF1 ERMARD ABCD4 MRE11 TRIM13 ANXA11 CEP152 WDR83 CCDC191 CHRNA5 KIF23 DMKN GTF3C2 SF3B2 OSBPL1A CAMKK1 TGDS KLK2 TESK1 ADD1 EME1 CD40 HMGN2 DDR2 TTC14 STRADA PPIA PTPN18 MAPK3 THOC6 SAT2 RPS25 FBXO9 RECQL4 KLHDC4 GALK2 ASTN2 CTNNA1 ZDHHC6 MPP3 SETD2 RAD9A ISG20L2 METTL26 STUB1 UBA5 MAST2 XPO1 LARP7 OTULIN WNK1 SYTL2 USP32 NEDD1 PDLIM5 TAF15 COMMD8 ARHGAP11B RETSAT MCM6 SRRM5 N4BP2L2 SMC2 KIAA0319L SRPK1 TRMT10B ANAPC11 FZR1 CEP15 MTMR2 TIMCC IQGAP3 DIP2A MZF1 IARS1 SMARCD2 EIF3B DAZAP1 AKAP8L AMDHD2 MRAS PHC2 EOLA1 NSUN4 RPS6KB2 UBAP2L FLOT1 STMN1 AKR1A1 DGKH CCDC93 TSPYL2 MGME1 ZNF664 TTC23 CENPH FXR2 USP8 RPL41

Column: Table3.xlsx-RI_MATS_ReadsOnTargetAndJunctio-GeneID
Caption: Click here for additional data file
Genes (1397): CDCA3 OSGEPL1 MAGED1 GNB3 CDK4 GPAA1 SNCB MARS1 OGFOD2 BBS2 NOL8 SUN2 SLC4A2 ORC6 PCIF1 YWHAB THOC6 XRCC6 ARL16 DYNC1H1 ARHGEF16 DGKA BUD23 ZFYVE19 LRCH4 NDUFS2 CKB VCP CLCN7 PRCC EIF2B4 CYP27B1 NGDN SPAG4 STARD3 MYO19 AKNA SYNE3 SRRT TTC8 CELSR3 GATD1 ZC3H14 SLC1A5 PHB2 MTX1 TMEM161A ZCCHC8 HSF4 ZYX KLK3 TMEM9 BLTP2 TRIM33 MAP2K2 IDI1 SYVN1 RPL22 SNRPE UQCRC1 AKAP8L DVL2 FTSJ3 CELSR2 SLC22A5 HSPG2 KCTD19 KLHDC2 COMMD3 PSMC5 PMPCA SLC29A1 PLTP WDR70 WDR45 DDX39A ORMDL1 GNB1L NCOR2 SLC9A5 RAD23A MMS19 GLMN ZBTB21 CEP131 PPM1M HSPH1 EIF4G2 HMGA1 CAPRIN2 FAM50A PKD1 WDR11 PDHB INTS6 RPS15A CHD6 PRDM5 LUC7L MARCHF6 WDTC1 PPP2R3B QARS1 MAN1B1 CIZ1 RBM5 B4GALNT3 FAM3A ESPL1 RGL2 ELMO2 SCRIB METTL17 GRSF1 DLG1 ZMYM3 RECQL5 CCDC159 TOP3B IL12A RPL41 KLK2 EWSR1 TUBGCP6 PEX1 H2AZ1 CASP2 PICK1 KAT8 MXD3 UBE2T ECEL1 CSRP1 GFUS MAEA PCNX2 DUS3L MICOS10 POLD1 RAB24 KRT8 NUBP2 DDX5 ZNF438 ARAP1 PELP1 KLK4 POLR3GL ATF3 DOCK9 KANSL2 DGCR8 DCTN2 TXNRD2 MAGED2 POLR1C ARHGEF1 TONSL XPO1 MPDU1 TIMCC EPS8L2 SLC25A3 PNKP OTUD5 CFAP20 HMGN1 P3H3 RPL10A RBM45 BSDC1 CAPN10 FAM133B LOC102724159 SFI1 PAN2 DCAF15 SUGP2 CERS4 EFCAB7 CHTOP DCLRE1B POLR2H ZBTB35 CSNK1G2 ZNF655 PABPC1 RMC1 HAUS7 POMT2 BTN3A3 CPLANE1 ABHD1 EXOC7 FARSA TANC1 SEC24C PITPNM1 HMBS TSPYL2 ATG16L1 LPCAT4 PTPN21 CYP4V2 CTDNEP1 PLEKHG2 GPS2 GLT8D1 CUL9 PSMA4 SMPD4 CCNK AXIN1 THAP3 NAA40 RUSF1 LLGL2 BMI1 STX10 LONP1 RPS5 KLHDC4 STK40 BRAT1 HDAC1 NUP54 MAT2B FLII LAT TCTN1 LLGL1 RPL7A HDAC10 REV1 MLXIP AAMP HES4 ZGPAT PRAME TBL3 KDM2B SLC37A4 FN1 SLC41A3 SHISA5 RNF181 GGA2 JMJD8 EEIG1 TKFC COL9A3 STAU1 DHPS SETMAR TRABD LDLRAP1 PIAS3 CYB5R1 TUBA1A ACBD4 STX16 KLC3 ZSWIM8 POLR2G TMEM80 NARF TSLIG3C TMEM25 CRELD1 ADAMTS10 UBXN4 ISCU ASTE1 ELAC2 TMED9 TCF19 PSMD13 ACTB COQ8A CCNDBP1 FTSJ1 PCYT1A GRK2 DPH7 TFAP4 KIF22 ZBTB17 PCBP4 BICD2 PCYT2 UCKL1 DCAF11 MRPL55 RBM39 UAP1L1 FLAD1 TAF1D INTS4 LIG3 HMGN2 CAPN2 NUP62 UBR1 MED22 SIRT6 RNF167 BCL3 TIAL1 NT5C RAD52 VARS2 INTS11 ZNF317 TCOF1 KATNB1 ARHGEF40 CCNP PTPRS NPDC1 MIB2 KRTCAP2 SF3A2 USP20 ADAM9 GIT1 MAN2C1 ISYNA1 XAB2 DEPDC1 EMG1 IDH3G B4GALNT4 BOP1 USP11 MAPKAPK2 ABHD17A UNC119 TMEM234 CANT1 HAGHL PSMD2 FBXW5 ACTG1 CLK3 GRINA RPS7 WDR55 SAT2 DNAJC4 TTLL3 SEC61A1 NOP53 EEF1B2 MACF1 LIMD2 WDR73 TIMELESS MPDZ TBC1D20 CHRD DYNC2I1 ZFPL1 KLC2 NEK8 HCN3 DMTN MAN2B1 CAPN12 VIM NOP56 DDX11 SIRT2 SNX17 CALCOCO1 RABAC1 DHRS1 RASL10A MDP1 MAP3K12 PTGES3 PLEKHG4 CDK18 NUDT22 BAZ2A MSANTD3 HNRNPH1 TMX2 DOC2A CDIPT STAT2 CC2D1B RPS6KL1 NDUFV1 CNPY3 ABCD4 BCKDK EML3 MAP2K7 MYL6 SHFL CXXC1 ZNF226 UBE2M RASSF4 OGT ATG16L2 CYTH2 EIF3B DRC3 IQCC UCHL1 NAPEPLD CLN3 RNF40 RPS2 MYL6B PRR14 KIZ HDAC3 CDK11A CCDC57 AKT2 MAU2 MMS22L TMEM120A PCBP2 RMP64 SF1 SH2D3A DYRK1B CTSF ANLN DGAT1 TMEM175 DDX41 FNTA ANKS3 PTPRM H3-3B CDK2 DXO MED16 SETDB1 UNC45A UBXN11 LSR TUFM FIBP PLA2G4B DOCK8 GLYCTK UBA3 CBY1 MANBA ENTPD6 HLA-B ZZZ3 TRA2A ARHGEF17 TAF6 COPG1 SLC25A45 FDXR PLPBP EIF3G RPL3 BEST1 CASKIN2 ZFC3H1 ROBO3 IMP4 ORC2 RACK1 HELZ2 NPRL2 MINK1 ALPK1 HAX1 PITRM1 NUDT8 DHX57 SOCS2 ADD1 CASC3 RCCD1 SMC4 CHD4 DHRS13 TRIM13 ING4 TMEM164 EPN3 HERPUD2 PNISR TNRC6A DMKN SRSF7 NOL11 SMYD2 RPS9 UBXN1 TMEM52 ACAD11 NIT2 NFATC4 CCDC88B GPX4 GTF2H4 FBL PAXX USF2 NSUN5 RAPGEF3 NSD1 DDX17 DPP9 XBP1 CRACR2B BRD3OS ZSCAN25 FCSK BIRC5 GPATCH4 CPT1B MAP7D1 EXOSC10 SPATA7 TPI1 DEK SPHK1 PSME1 PPIL2 C14orf93 FUT1 LARGE2 COX4I1 PMM1 STX18 RNF123 NAT9 FBXL6 LSS QTRT1 PPFIA3 CHORDC1 ATXN7L2 AMD1 PLD2 KANK1 ANKRD13B TECR METTL23 SBF1 CPSF1 SYNE4 MRPS22 ESYT1 KMT2D CDC37 MAPKBP1 TRIP6 LARP1B TMEM33 ZDHHC5 RPL30 NACA MEN1 RPS6KB2 CREBRF CENPT RABL6 DDX47 PSMD4 ITIH4 FAAH FLOT1 NEURL4 PFDN5 SIRT7 PRP4K RECQL4 POMT1 WRAP73 MRNIP TRIM41 GNL3 WDR74 TTC31 ITPRID2 MED8 ELOVL1 ANKZF1 KRI1 HGS CCDC14 PINK1 PNPLA7 MRPL28 HNRNPC SAFB CCAR2 NICN1 TTC23 TM7SF2 GNB2 MTPAP CAD NECAP2 TINF2 DDX18 RNF126 MFN1 DUS1L CCNI MDK RAB26 BTN3A2 C2CD2L S100A13 LPIN3 GTPBP2 DDX51 MIIP C1orf35 MYO9B MUTYH SCARB1 TAF1C NPAS2 SRSF4 TMEM79 MAPK15 FAM219B ZNF248 ATP5MC2 BHLHE40 PPIE ZNF711 POLI IFI30 NAGK METTL25B CSK XPOT TJAP1 FLT4 PSRC1 PDIA2 OXA1L CAMKV TRPM4 ATXN7L3 TROAP TMEM208 PLXNB2 HTT EDC4 CREB3L4 TOX4 MTARC2 PYCR1 ABCC10 DPP7 ARHGEF4 ZNF76 RPL18 ZFAND1 FKBP2 SIGMAR1 SSB HDAC7 ECHDC2 SETD6 CUEDC1 STX4 RBM3 GABARAP INVS ARL6IP4 ILKAP CKMT1B RBM8A RPRD1A ARID5A ARL8A HYI B4GALT3 NOSIP NUDT17 ABHD11 PGGHG SORBS3 NID2 ABCA2 TRMT13 P2RX4 GPR108 EXOC3 HSF1 FNBP1L NME4 TACO1 HAUS5 NCK1 PIDD1 NCAPH2 NPEPPS NCLN GMPR2 ACAD9 PTCD3 EMD NSMAF AP1G2 NUP88 FKRP NELFCD NDRG4 NDUFS7 APEH SLC25A39 PCSK7 CSE1L TTC14 MKRN1 ASAP3 JTB DTX3 COMMD3-BMI1 PKN1 NFKBID PSMC1 ALDH16A1 RBM6 LST1 ZNF789 TRIP10 RNF214 ILF2 IFT140 PTGES2 EFEMP2 AKR1B1 TMEM59L CDCA7 ZSWIM7 ZNF514 STK11 SLC33A2 HARS2 PAPOLG ARHGAP35 SEMA3B HDGF ETAA1 RSRC2 PCK2 NPHP1 CLK1 ZNF692 SERBP1 TMEM150A NAA10 SMARCC2 TMEM94 DTNB SMTN SKIC2 EML2 UBE2D2 PREB DDR2 ENO2 DDX39B AP3D1 LAMP1 PISD MECR CDC42SE1 HEY1 GNL2 CCDC78 PSMC3IP SLC35A5 MLF2 MLST8 UGP2 NCAPG2 CREB3 POGZ PRC1 HLA-A CUEDC2 ATG4D SHMT2 HSD17B4 SCAMP2 ABCF3 RRM2 TRPT1 QKI NAPRT SLC67A1 VASP AP1G1 TRPV6 SNRPA1 PSMD8 PTBP1 CLPTM1L PIP4P1 JMJD7-PLA2G4B GMPPA TSPAN17 CCDC88A MAP4K1 STUB1 DNAJA3 EIF2B5 CPNE1 POFUT2 MED25 DOCK6 PCCB GTPBP3 SPINT2 NELFE BRF1 ITGA7 HEXD RNF220 TRMT112 DNHD1 FADS3 CNTROB ARHGDIG IRF3 SNAP23 STOML2 HPS4 PPP4C DZIP3 CLDN15 PRPF39 GALT IDH3B COP1 DNASE1 RMND5B TCIRG1 SLC3A2 CENPX RNF215 GGNBP2 FBXO9 STAT6 DDIT3 NAALAD2 ARHGDIA UBE2Q1 NR2C1 SLC35B1 ABL2 CLK2 MRPL34 TSPAN4 SLC26A6 FDPS MCUB PHF1 SLC12A4 LMNA SLC2A4RG COQ10A APEX1 EFNA1 CDK5RAP3 C21orf58 IFRD2 RPS15 PRRC2A CENPV NME3 MGAT4B WAC ZNF75D ECI2 UBE2V1 OS9 GOLGA2 RAB34 COMTD1 POLG CNBP ABCB6 SMOX THOC1 WDR24 INPPL1 ATP6V0B NEMF ATXN2L TMEM91 LAMB2 HIRIP3 CD151 HLA-DOB PGAP3 NPHP4 UPF1 USE1 POMGNT1 PDLIM4 EFTUD2 P4HTM CBARP ST3GAL1 CCS SLX4 GGA3 PPP1R16A NOL3 DPH1 ZNF37A SETD4 GET4 PIGQ GPAT4 CPSF7 GGA1 HSPE1 TCEA2 TRMT1 PAF1 SH3BP2 PTK7 SRRM2 KDM3A TRAPPC13 THAP7 SELENBP1 RPS21 MCOLN1 ZNF598 CD55 MLXIPL VPS51 MLX RHBDF2 ITGB1BP1 SLC25A11 HEMK1 EZH2 SEC14L1 SNRK KCNC3 PLEKHG3 SPAG8 CPNE2 DCAF13 RNF44 EHMT2 TAFAZZIN ANAPC5 PDXDC1 MAZ RRP8 CTPS1 TRNAU1AP RIOK3 WSB1 UBXN6 DGKZ BECN1 MED23 NDUFA10 LEMD2 TPM1 NUP85 CAPNS1 SLC39A9 ARRDC1 MPPE1 NMRK1 TRIM16 SNRNP25 OTUB1 MICU2 MST1 DCT AP5Z1 NUP188 ELP5 KCNAB3 FGFR1 CFAP410 SNRNP48 TMEM218 USP34 BAX MZF1 TRAF4 RPAP1 DENND4B RBM25 PDZD11 ZNG1A SGSM3 ILK MTMR11 SUPT7L SNUPN PFKM MPV17 TLE2 SEC31B SPSB3 WDR90 CLMN RBCK1 COMMD7 ECSIT NUMA1 HACL2 NMRAL1 ZNF580 CYB5D1 RNF213 ASPSCR1 RPL35 HSPA9 PRMT5 ZBED11 E4F1 BICDL2 ABTB1 RNASEK FBF1 GCSH LTK TAMM41 TMEM259 RPS16 DBNL REX1BD RENBP PDZD7 MCRS1 SLC39A13 SMARCD3 DRC4 EEF1G CCDC74B ELMOD3 CD46 ANKRD13D MAP3K7 DDX24 POLE3 MAT2A SSH3 IRF9 GSTZ1 SUPT6H MTG1 MATR3 DNAJC11 SEPTIN5 STRN4 RPL10 RGS2 SPAG5 RPP30 ADARB1 KIAA0319L SASH1 DRG2 MTCH1 SULF2 MRPL53 MAP3K10 ARF1 RANBP3 F12 PER1 KDM6A SRSF5 MOV10 AFAP1L2 HDLBP PSME2 DDX46 TGFB1 BAP1 YIF1B NCKAP5L IL17RB ANKRD39 CCDC180 PRPF38B MRPL52 IL17RC FANCI PFKL GPS1 DENND5A DCTN1 ADA MCM7 SASS6 SEC63 ZFAND2B PAX3 PQBP1 FAHD2A DDX55 EIF5A DDX19A IFT172 RANBP1 IPO4 NISCH RPL4 RAB4B FAH MYBBP1A NUDT5 N4BP2L2 CIAO1 ATP13A1 RPS27 MICAL1 VPS28 IFFO1 ILF3 APTX BRD2 PLPPR3 SLC5A6 CDC16 NAA25 WDR19 ZC3H18 ZMIZ2 NEIL1 ATF4 PTMA DHX8 GTF3C1 NOP16 DCXR AKT1 CFAP119 USP16 RNH1 HDAC6 RPL28 SLC25A1 PI4KA FIGNL1 NRBP2 BTNL9 TRO ZWINT NSMF PNPT1 NEK9 PPP5C CCDC24 DNAJB2 SLC25A37 TMEM116 C9orf72 PSMC4 PHKG2 SETD5 MCAM CSNK1D CAPN1 BDH2 PLCD1 INO80E MBD1 HMG20B CCDC28B CWC15 MRPL2 PHF7 ID1 CLEC16A NOP2 GSTK1 GBA1 MUS81 PNP COMMD4 IFT122 ACADVL XPNPEP1 KRIT1 TFAP2A HLA-C XRCC1 ENOSF1 RPS28 ADAMTS1 ACAD8 GALE CEP170 CARS1 MTCL1 ZNF232 NFE2L1 CARD8 TCF3 LMNTD2 AUP1 TBC1D9B USP5 CUTA RHOT2 EFHC1 DKC1 OAZ1 HLA-F NARS1 VPS13C FSAF1 HTRA2 TPCN1 PRORP CTU2 COPS5 GTPBP4 BAIAP3 E2F4 RPS11 RETREG2 YDJC YBX3 AAAS COQ6 HECTD3 PPME1 HLA-DMA TMEM147 COPS6 SSRP1 ZNF266 COG4 MAN2A2 ECH1 LIME1 SSR4 U2AF1L4 NT5C3B SNAPC2 RBM41 SMARCE1 LRRC41 CCHCR1 CIRBP MRPL4 ZNF446 THOP1 RIPOR1 CALM3 DALRD3 AFTPH YJU2B NT5DC2 L3MBTL2 USP14 TRIM28 RPL13A FCGRT RFNG TRIO CERS2 KIAA1671 ARHGAP21 RALGDS NONO DPF1 TUBA4A CELF2 CDK16 CARD19 WHR1 ZMYM5 INTS6L IFT43 ACAA1 RSRP1 EXOSC9 RUVBL2 SLC75A1 SYMPK CCT8 CDK10 MAP3K6 SKIL RPP21 NPC1 NIFK ALKBH6 RABGGTA GAK IMPDH2 FASTK VPS52 TNS2 PLOD3 MRRF PSMB4 PNCK BTN2A1 THADA GNPTG P3H1 NDUFS3 ABHD16A EXTL2 ADGRB2 BRMS1 TGFB1I1 SCYL1 ZNF384 CNOT3 NIT1 CDC23 BRCA1 IZUMO4 CORO1A ULK3 NR2C2 SREBF1 DVL3 KRT18 ERCC3 PPP1R12C TCF25 EXOSC2 CDC45 PRPF31 TIMM50 YIPF3 HPN RELL2 RRP12 NECAB3 METTL22 RPS27L QRICH1 EXOSC8 GUK1 KLHL21 STIL DPAGT1 ADCY6 TMEM138 GTF3C2 EIF4A1 GRIP2 WDR46 POLR1G GLG1 LPCAT3 LRP1 CCNL2 RAD54L2 SSR2 BCAM AMT ADM GCDH ARL2 ROMO1 RUSC1 ACTR1B KDM5C DVL1 CLK4 B4GALNT1 DYNC1I2 KHSRP KAZN CDCA2 EIF6 NPIPB4 CTC1 INTS8 SLC6A9 DPM2 PRPF8 DEF8 MARF1
